Paper: PMC10327366
Source: Rummagene, which extracts columns of genes from supplementary tables. Genes are given as human symbols even where the study used another organism, and not in the table's order.

Column: 13148_2023_1516_MOESM4_ESM.xlsx-Sheet1-Suppl_Table_7_Overlap_between_COSMIC_genes_and_significantly_enriched_genes_from_KEGG_GO_Reactome_gene_sets_for_adenoma_versus_carcinoma
Caption: significantly enriched gene sets in each category are represented in Additional file 1: Fig. **4**  Additional file 4: Supplemental Table 7
Genes (23): CBL CBLB CSF1R DNM2 EGFR EPS15 ERBB3 ERBB4 FGFR2 FGFR3 FGFR4 KDR MDM2 MET NTRK1 PDGFRA PML RABEP1 RET SMAD3 SRC TFRC TGFBR2

Column: 13148_2023_1516_MOESM4_ESM.xlsx-Sheet1-Unnamed_1
Caption: significantly enriched gene sets in each category are represented in Additional file 1: Fig. **4**  Additional file 4: Supplemental Table 7
Genes (13): ARHGEF12 BRAF CACNA1D GNA11 GNAQ GNAS MAP2K1 MAP2K2 MAPK1 MYH11 PRKACA PRKCB RAF1

Column: 13148_2023_1516_MOESM4_ESM.xlsx-Sheet1-Unnamed_2
Caption: significantly enriched gene sets in each category are represented in Additional file 1: Fig. **4**  Additional file 4: Supplemental Table 7
Genes (14): AXIN1 AXIN2 CCND1 CCND2 CCND3 CREBBP LEF1 MYC NFATC2 PRKACA PRKCB SMAD3 TBL1XR1 TCF7L2

Column: 13148_2023_1516_MOESM4_ESM.xlsx-Sheet1-Unnamed_3
Caption: significantly enriched gene sets in each category are represented in Additional file 1: Fig. **4**  Additional file 4: Supplemental Table 7
Genes (7): ARHGEF12 DCC KRAS MAPK1 NFATC2 ROBO2 SRGAP3

Column: 13148_2023_1516_MOESM4_ESM.xlsx-Sheet1-Unnamed_4
Caption: significantly enriched gene sets in each category are represented in Additional file 1: Fig. **4**  Additional file 4: Supplemental Table 7
Genes (17): CSF1R IKBKB JAK1 LCK MAP2K1 MAPK1 MITF NFATC2 NFKB2 PIK3CA PIK3R1 PPARG RAC1 SOCS1 SYK TEC TGFBR2

Column: 13148_2023_1516_MOESM4_ESM.xlsx-Sheet1-Unnamed_5
Caption: significantly enriched gene sets in each category are represented in Additional file 1: Fig. **4**  Additional file 4: Supplemental Table 7
Genes (23): BCL2 BRAF CCND1 CCND2 CCND3 COL1A1 COL2A1 EGFR ERBB2 FLT4 KDR MAP2K1 MAPK1 MET PDGFRA PDGFRB PIK3CA PIK3R1 PRKCB PTEN RAF1 SRC TNC

Column: 13148_2023_1516_MOESM4_ESM.xlsx-Sheet1-Unnamed_7
Caption: significantly enriched gene sets in each category are represented in Additional file 1: Fig. **4**  Additional file 4: Supplemental Table 7
Genes (8): CDK4 CTNNA1 KRAS MYH11 MYH9 PRKCB PTEN SRC

Column: 13148_2023_1516_MOESM4_ESM.xlsx-Sheet1-Unnamed_8
Caption: significantly enriched gene sets in each category are represented in Additional file 1: Fig. **4**  Additional file 4: Supplemental Table 7
Genes (15): BRAF KRAS LCK MAP2K1 MAP2K2 MAPK1 NFATC2 PIK3CA PIK3R1 PLCG1 PRKCB PTPN6 RAF1 SYK VAV1

Column: 13148_2023_1516_MOESM4_ESM.xlsx-Sheet1-Unnamed_9
Caption: significantly enriched gene sets in each category are represented in Additional file 1: Fig. **4**  Additional file 4: Supplemental Table 7
Genes (20): CARD11 CBL CBLB CDK4 IKBKB KRAS LCK MALT1 MAP2K1 MAP2K2 MAPK1 NFATC2 PIK3CA PIK3R1 PLCG1 PTPN6 PTPRC RAF1 TEC VAV1

Column: 13148_2023_1516_MOESM4_ESM.xlsx-Sheet1-Unnamed_10
Caption: significantly enriched gene sets in each category are represented in Additional file 1: Fig. **4**  Additional file 4: Supplemental Table 7
Genes (13): ARHGAP35 CTNNA1 CTNNB1 CTNND1 EZR PIK3CA PIK3R1 PLCG1 PRKCB RAC1 RHOA RHOH VAV1

Column: 13148_2023_1516_MOESM4_ESM.xlsx-Sheet1-Unnamed_11
Caption: significantly enriched gene sets in each category are represented in Additional file 1: Fig. **4**  Additional file 4: Supplemental Table 7
Genes (16): BCL2 BRAF FOXO3 IKBKB KRAS MAP2K1 MAP2K2 MAP3K1 MAPK1 NTRK1 NTRK3 PIK3CA PIK3R1 PLCG1 RAF1 SH2B3

Column: 13148_2023_1516_MOESM4_ESM.xlsx-Sheet1-Unnamed_12
Caption: significantly enriched gene sets in each category are represented in Additional file 1: Fig. **4**  Additional file 4: Supplemental Table 7
Genes (19): ARHGEF12 BRAF EGFR EZR FGFR1 FGFR2 FGFR3 FGFR4 KRAS MAP2K1 MAP2K2 MAPK1 MYH9 PDGFRA PDGFRB PIK3CA PIK3R1 RAF1 VAV1

Column: 13148_2023_1516_MOESM4_ESM.xlsx-Sheet1-Unnamed_13
Caption: significantly enriched gene sets in each category are represented in Additional file 1: Fig. **4**  Additional file 4: Supplemental Table 7
Genes (18): BRAF CBL CBLB FOXO1 IKBKB KRAS MAP2K1 MAP2K2 MAPK1 MTOR PIK3CA PIK3R1 PRKACA PRKAR1A RAF1 SOCS1 TSC1 TSC2

Column: 13148_2023_1516_MOESM4_ESM.xlsx-Sheet1-Unnamed_14
Caption: significantly enriched gene sets in each category are represented in Additional file 1: Fig. **4**  Additional file 4: Supplemental Table 7
Genes (14): CREBBP GNAQ GNAS KIT KRAS LEF1 MAP2K1 MAP2K2 MAPK1 MITF PRKACA PRKCB RAF1 TCF7L2

Column: 13148_2023_1516_MOESM4_ESM.xlsx-Sheet1-Unnamed_15
Caption: significantly enriched gene sets in each category are represented in Additional file 1: Fig. **4**  Additional file 4: Supplemental Table 7
Genes (11): BCL2 CASP8 CASP9 IKBKB JAK1 JAK2 MAPK1 PIK3CA PIK3R1 SOCS1 STAT3

Column: 13148_2023_1516_MOESM4_ESM.xlsx-Sheet1-Unnamed_16
Caption: significantly enriched gene sets in each category are represented in Additional file 1: Fig. **4**  Additional file 4: Supplemental Table 7
Genes (9): COL1A1 COL2A1 GNA11 GNAQ GNAS PIK3CA PIK3R1 PRKACA PRKCB

Column: 13148_2023_1516_MOESM4_ESM.xlsx-Sheet1-Unnamed_17
Caption: significantly enriched gene sets in each category are represented in Additional file 1: Fig. **4**  Additional file 4: Supplemental Table 7
Genes (14): BRAF CDKN1A EGFR EIF3E HRAS IKBKB JAK1 KRAS MAPK1 PIK3CA PIK3R1 RAF1 STAT3 TP53

Column: 13148_2023_1516_MOESM4_ESM.xlsx-Sheet1-Unnamed_18
Caption: significantly enriched gene sets in each category are represented in Additional file 1: Fig. **4**  Additional file 4: Supplemental Table 7
Genes (79): ARNT AXIN1 AXIN2 BCL2 BCR BIRC3 BRAF CASP8 CASP9 CBL CBLB CCND1 CCNE1 CDH1 CDK4 CDK6 CDKN1A CDKN1B CDKN2A CREBBP CSF3R CTNNA1 DCC EGFR EPAS1 ERBB2 FGFR1 FGFR2 FGFR3 FLT3 FOXO1 GLI1 HIF1A HSP90AA1 HSP90AB1 IKBKB JAK1 KIT KRAS LEF1 MAP2K1 MAP2K2 MAPK1 MAX MDM2 MECOM MET MITF MLH1 MSH2 MTOR MYC NFKB2 NTRK1 PDGFRA PDGFRB PIK3CA PIK3R1 PLCG1 PML PPARG PRKCB PTCH1 PTEN RAF1 RALGDS RARA RB1 RET RUNX1 SMAD3 SMAD4 SMO STAT3 STAT5B SUFU TCF7L2 TGFBR2 ZBTB16

Column: 13148_2023_1516_MOESM4_ESM.xlsx-Sheet1-Unnamed_19
Caption: significantly enriched gene sets in each category are represented in Additional file 1: Fig. **4**  Additional file 4: Supplemental Table 7
Genes (6): CACNA1D CASP8 CASP9 GNAQ GRIN2A MAPK1

Column: 13148_2023_1516_MOESM4_ESM.xlsx-Sheet1-Unnamed_20
Caption: significantly enriched gene sets in each category are represented in Additional file 1: Fig. **4**  Additional file 4: Supplemental Table 7
Genes (19): CBL CBLB CCND1 CCND2 CCND3 CREBBP CSF3R JAK1 JAK2 JAK3 LIFR MYC PIK3CA PIK3R1 PIM1 PTPN6 SOCS1 STAT3 STAT6

Column: 13148_2023_1516_MOESM4_ESM.xlsx-Sheet1-Unnamed_22
Caption: significantly enriched gene sets in each category are represented in Additional file 1: Fig. **4**  Additional file 4: Supplemental Table 7
Genes (10): BAX CASP8 CASP9 CLTC CREBBP DCTN1 EP300 GNAQ PPARG TP53

Column: 13148_2023_1516_MOESM4_ESM.xlsx-Sheet1-Unnamed_23
Caption: significantly enriched gene sets in each category are represented in Additional file 1: Fig. **4**  Additional file 4: Supplemental Table 7
Genes (11): CALR CASP8 GNA11 GNAQ GNAS IKBKB MAPK1 PIK3CA PIK3R1 SMAD3 TGFBR2

Column: 13148_2023_1516_MOESM2_ESM.xlsx-Suppl_Table_4-Unnamed_3
Caption: through the public MethylEPIC® dataset, analysis of additional Illumina 450K data of 385 normal, 1**2**  Additional file 2: Supplemental Table 4
Genes (69): ADHFE1 AMER2 AMPH ANXA2 ARMH4 CACNA1A CARD6 CHST12 CMTM3 CNRIP1 CST7 DEFB135 DUSP6 EDIL3 EPB41L4A EREG EYA4 FGF12 FLI1 GAD2 GALNT14 GFRA1 GLI3 GRIA4 GRIN2D IRF4 ITGA4 ITGBL1 KAZALD1 KLK9 LRRC7 LRRFIP1 MAP3K5 MDFI MPPED2 MYBPC3 NELL1 NEU1 NOVA1 NPBWR1 NR5A2 OPLAH PCBP1 PCDHGA4 PPP2R2C PRDM14 PRKAR1B PXN QTGAL RBFOX3 RYR2 SLC44A5 SLC6A15 SMAD3 SND1 ST6GALNAC5 SVIL SYT9 TAMALIN TM6SF1 TWIST1 UNC5C VWC2 WDR17 WDR20 ZCCHC14 ZNF135 ZNF568 ZNF625
